Paper: PMC2940856
Source: Rummagene, which extracts columns of genes from supplementary tables. Genes are given as human symbols even where the study used another organism, and not in the table's order.

Column: pone.0012773.s004.xls-Sheet1-Supplementary_Table_S3_Primer_sequences_used_in_this_study
Caption: by traditional Sanger sequencing chemistry as previously described [20]. Primer sequences are listed in **Table S3**  Primer sequences used in this study(0.06 MB XLS)  Click here for additional data file
Genes (11): BRAF, DDX53, KRAS, MAGEA1, MAGEA4, MAGEC1, MAGEC2, MAGEE1, PRAME, PRAMEF2, TP53
